Paper: PMC7063821 (part 4 of 4)
Source: Rummagene, which extracts columns of genes from supplementary tables. Genes are given as human symbols even where the study used another organism, and not in the table's order.

Column: 13059_2020_1960_MOESM10_ESM.xlsx-Sheet1-Unnamed_27
Caption: we performed a quantitative proteomic analysis of the PD prefrontal cortex. We first identified **10**  Proteins exhibiting hemispheric asymmetry in PD that have corresponding gene transcripts and/or DNA methylation differences across PD hemispheres
Genes (28): PEF1, NEFH, DMTN, ACTN1, CNTN2, CLASP2, TUBA1A, CCDC6, ATOX1, CBR1, ASMTL, CLIP1, DEK, TNC, ACTR1B, RPS3A, NCALD, CRMP1, DCTN3, ENPP6, COPS7B, CMPK1, SF1, MAPT, NCAM1, TOM1L2, PSMB5, CNP

Column: 13059_2020_1960_MOESM8_ESM.xlsx-Matched_PD_Change-Additional_file_8_Genes_most_associated_with_PD_symptom_lateralization_and_hemisphere_changes_with_aging
Caption: preferential dysregulation in the hemisphere matched to symptom predominance (Fig. 3c, d; Additional file **8**)  Genes most associated with PD symptom lateralization and hemisphere changes with aging
Genes (34): CEP112, DMTN, CIT, NCAM1, MYCN, FAM53B, GNB5, LRTM2, FA2H, NEURL1, CELSR2, EPB41, EZR, FEZ1, ZNF236, NECTIN1, KBTBD11, COL9A3, KCNJ4, CNTN2, PCDH1, TMEM63A, KIRREL3, MYOM2, SOX10, ARFGEF3, SOX8, GAS7, ZMYND11, TMEM86B, NT5DC2, SEC14L5, HMBOX1, NUP210
